Paper: PMC12604038 (part 4 of 4)
Gene lists read by software from the paper's tables and supplementary files (Rummagene). Names were converted to human gene symbols, whatever the organism studied; row order is not kept.

Column: pr5c00597_si_002.xlsx-Table_S11-Unnamed_6
Genes (2385): FZD1, MAT2B, NUP107, ETFB, PMM2, NBN, ELAPOR1, SART1, PFN1, PTRH2, TRIOBP, ABCA1, FUBP3, TYW3, ANK3, KHSRP, VPS35, TNS3, PAFAH1B2, MSN, ANXA3, PRDX4, HYAL2, NDUFA10, ICAM1, TPD52L2, DHX38, SLC4A10, NUDT21, ERBIN, GAPVD1, GALNT1, PLXDC2, LMAN1, ACTL6A, MACROH2A1, RO60, SMARCC2, PNP, C17orf75, SEC22B, CLMP, COLGALT1, CMAS, PYGB, STUB1, SORCS2, SPINT1, USP5, PHB1, DAG1, SLC30A7, TRPM4, CC2D1A, AP1M2, STXBP2, YWHAB, NOL11, PRPF3, PSMA1, AMIGO1, STEAP3, BLMH, BAG3, ZC3H7B, GIPC1, LSM8, EPS8, PSMD9, FLII, EFNA1, WDR59, LIG3, C11orf98, PSMB2, THBD, DHX40, CYB561, SLC25A10, ADGRL3, EIF6, NDUFA5, LRRFIP1, MLPH, DDX56, CCAR2, SLC7A6, NOC3L, THBS1, PRPF40A, PRPF38B, NBAS, CPOX, UHRF1, PRMT1, ARPC2, RALA, SEMA3D, PELP1, PRPF8, DNAAF5, SERPINH1, PSMA3, DNAJB1, TMA16, TRABD, IGF1R, ULBP2, ELFN2, NUBP1, SF1, TGFBR3, SF3B3, PSME2, AKR1B1, CALD1, RAB18, PSMD4, MMP17, RPL24, CLSTN2, BRI3BP, EIF2AK2, NRP1, INTS11, IL13RA1, SNRPA, SLC7A1, ABHD12, FKBP3, NAT10, SRSF10, LMNB1, VPS13C, NMD3, RPL28, RPL38, DNAJA2, IRF3, MICU1, TWF1, AP1G2, SLC35E1, ACBD5, SULF2, TUBB4B, PLXNB1, VAPB, FAM120A, RHOT1, PLEKHA6, PSMA4, LLGL2, ARPC5L, DYNC1LI1, PC, HMGB2, ILF2, ABI1, MFN2, KDM2A, NDUFS8, FAR1, RPL21, PGRMC1, EIF4H, ASL, HSPG2, RPL7A, PLXND1, SMPDL3B, CD46, HSPB1, PRSS3, SNX4, CARHSP1, HSDL1, CACNA2D1, ZYX, CELSR1, HNRNPAB, PSMB1, STBD1, TPM3, EPHA2, SIRPA, TENM3, SLC25A25, MEPCE, MCM7, PLPP3, PPFIA1, PDXDC1, COX7A2, FAM91A1, PDE4DIP, WASF2, AP2B1, ROBO1, EIF3M, EIF3F, ADGRL2, SPATS2L, ATP1B3, SLC75A1, RPL29, BASP1, EBP, TECR, SLC38A1, RPN2, RPL31, KITLG, NTN1, ADAM10, SRSF7, VANGL1, AFG3L2, ADGRG1, ATP5F1B, FASTKD4, RPS5, FBXO22, SEC24C, ZER1, PREX1, BTN3A3, BAZ1B, PPP6R3, RUVBL2, RTCB, EIF4E, CLU, LAMB1, PTPRM, ENO1, SRSF3, TNFRSF1A, TCP1, CDH10, LMNB2, FAS, GNS, ATP5MF, LGALS1, SLC3A2, HSP90AB1, CYB5R1, SLC35B2, HADHA, SLC1A5, KPNB1, CCDC124, DLST, VMP1, NUP205, MAN1B1, LRRC8A, PTPA, DNM1L, CDC42BPB, ZNF326, INTS5, SEC23IP, ITGA6, PPP2R5C, FN1, CIT, TNFRSF10B, RPS14, RPS19, PLS3, PDAP1, RBM17, ARPC1A, NXF1, VASP, OTUB1, DUT, GPD1L, CCN2, NUP153, NDUFB10, PLIN3, SEMA4C, SOAT1, PEX14, POLR2B, TUBB4A, FXR1, UPF2, CCN1, ROR1, CEMIP2, ULBP1, ZFPL1, SLC12A4, SEC61A1, RAD21, MYO9B, PRMT5, CDC42, USO1, ANXA11, PTPN1, TOMM40, SBDS, OSBPL8, FASN, TUBGCP3, IFNGR1, CD44, MOGS, TMEM33, NAP1L1, CCDC12, DHX9, PLXNA2, BMPR2, ATRN, CAND1, ASPM, LUC7L, LRWD1, ACIN1, CDKN1A, SLC7A2, EMC8, INTS4, PAICS, HNRNPA3, NNMT, PTPRU, RNMT, P4HA1, AIMP1, NCSTN, RPLP0, NDUFS3, LSM14B, KPNA2, PPP4C, HSD17B10, SERPINE1, LAMA5, RPTOR, COX4I1, DERL1, WDR33, MBD2, COPA, EMB, PALM2AKAP2, AKAP8, STAT1, RAB6A, LNPEP, PSMB6, NCAM2, PRPF6, HACD3, TGFBI, PDIA6, SLC25A11, ZNF185, ACTR2, COPS4, H2AC21, TMED10, UTP14A, AHNAK2, CLPB, GNL2, TKT, ERBB4, SNRPD2, CD14, CKAP5, PSMA5, MFGE8, HP1BP3, LDHA, HSP90B1, RFC1, RCN1, HNRNPLL, GPC1, PCCA, NPM1, LAMB2, NUP188, SRGAP2, VCAN, CASK, EPCAM, HNRNPDL, AP3D1, RRP8, SSBP1, ISOC1, CNDP2, MRPL4, ICMT, RFC4, MICB, G3BP2, PGK1, NUP98, STAT3, PPP6C, GTF3C3, KPNA1, PEBP1, IPO7, AGPAT3, UGGT1, CACYBP, ACSL1, MUC1, DIAPH1, MYEF2, DCTN1, TSLIG3B, SDC1, SRP14, AP2S1, SEMA6A, HMGB3, ATP6AP1, FOXO1, IFNAR1, SFXN3, EIF4G1, LBR, DNMT1, UBR5, TMCO1, KIDINS220, EIF3L, ODR4, TPD52L1, ATP2B1, RETSAT, CSNK2A1, SLC25A5, INA, HSPH1, ENPP1, AXL, ULBP3, NENF, CLTC, CEBPZ, DDX21, CPSF6, TXNDC5, RPL7, TPR, ITGB1, CCDC47, RPL32, HNRNPH1, GRPEL1, NSDHL, CYB5R3, CXCL12, LPCAT2, RUFY1, ARF6, PPP1R3D, DDX54, EHD4, TOR1AIP2, TGFB1I1, MRPS34, SSH3, PRPF31, POGZ, MTDH, JUP, MTPAP, HEXIM1, RBM39, YARS1, IPO4, AHSA1, TOR1A, CPD, MAVS, STIP1, FAT1, C1QBP, RDH14, UTP3, GATAD2B, HCCS, HNRNPF, CLIC1, DIDO1, PRPF19, GTF2I, NUP50, OSBPL5, NPEPPS, ATP6V1G1, THUMPD3, RPS3, ARFGAP2, COL4A2, NUP160, CAPN2, NDUFV2, RRBP1, UFD1, SMC1A, SSR1, MCM5, CD109, MICU2, PSMA7, HSDL2, EPB41L5, ALG5, ATP2A2, RPL10, SUPT5H, PBXIP1, ULK1, PGAM5, FIP1L1, LAS1L, KIRREL1, CRKL, SEC61G, FLOT2, SEC24B, SYNE2, ANKRD17, SUPT16H, LRP5, FLRT3, STAU1, GAR1, TRAF2, GFPT1, PRSS23, DEGS1, PCDHA12, SACK1B, RPS15A, GFRA1, TSN, SNRPB, CBR1, SLITRK5, NCBP2, CCT7, MCM2, TXNIP, RTCA, ATP11B, ATP2A3, PRKDC, EMC7, COPB2, PSMC3, GTF2H4, RPL36, ICOSLG, ACOT8, MPZL1, CORO1B, BCAP31, NCAPH, PTPRJ, RNH1, VPS28, PTPRS, NIBAN2, PTK2B, SMARCA5, GRWD1, MSH2, EIF2S3, CCT2, PCDH1, FAM171B, LIG1, RPL14, CUL5, CNN1, EXOC4, PCK2, ITGAV, SARS1, NDUFB9, SLC25A1, EIF4A1, IPO5, H1-10, PTPRF, RPRD1A, EWSR1, RPL18A, RNFT1, SEC61B, XRN2, RPS11, SEC23A, ANXA2, COG1, CPSF3, SCAMP2, RPP30, SHTN1, GAN, IL17RA, ARHGEF2, CLPTM1L, NCBP1, XRCC5, CCT3, HAL, SPCS2, IGSF3, EIF3D, SON, OSGEP, CPM, TARDBP, RBM12, ST14, CDK5RAP3, PSMC1, NUP35, EVPL, MCM3, KPRP, EPB41L1, COCH, EMC2, TMED9, UBE3C, SH3BP4, PDIA4, PES1, TRNT1, RALY, CSE1L, DSC3, SCFD1, DSC1, NELFB, UBE2Z, TK1, OSMR, CNNM4, SELENBP1, ITM2B, RETREG3, RHOT2, FDFT1, ACO2, TMEM11, PDS5B, ERP29, RPS17, PTPN11, SEPTIN8, THOC3, MON2, CAPN1, DDX41, RBM27, EFNB3, RPS4X, SMPD4, RAB34, USP32, SLC25A4, GTF3C5, NDUFA13, CAPZA1, KHDRBS1, TGM2, NUP210, AKAP8L, PABPC1, SLC9A1, CYFIP1, RECQL, CDH4, RRP1, CARM1, G6PD, ANKRD28, ALCAM, APP, ATRX, VIM, RALGPS2, XPOT, PLEC, UPF1, SLC25A3, GLYR1, HNRNPM, MTOR, FERMT2, AHDC1, TMOD3, NECTIN1, PSME1, TOR1AIP1, RBM12B, PRAF2, MAP2K2, XPO1, PUM3, NOS1AP, ATXN7L3B, PCMT1, ATP5PD, SLC25A6, AGPS, ALDH18A1, GANAB, CTNND1, AP1M1, NOC2L, RPRD2, NOP58, RPS6KB1, PSMD5, LRIG1, PPP1CC, BCLAF1, CUL2, FAF2, ITGB5, GYS1, NUDCD1, ATP1A1, CMPK1, ARRDC1, RAB35, UTRN, PSMD13, RPN1, SLC1A4, IMMT, RTN3, RAB5A, PODXL, CARMIL1, ABCA8, ASNS, PROCR, ABCF1, TBL2, INF2, CCT8, COPE, DNM2, DDX39A, MIA3, S100A10, DHX36, CDC5L, CORO1C, PLXNB2, MISP, AGO2, OXSR1, PSMA2, MPHOSPH10, MRPS12, PTGFRN, EPHB3, ARGLU1, RRAGA, SSRP1, MRPL44, APRT, RPL3, IFI16, UBA6, RPS27L, SEPTIN10, EEF1A2, PCDHB5, DDX18, KDM1A, DEK, CYBRD1, PRP4K, NUP133, SQOR, ELOA, RNPS1, MIF, POF1B, CLTA, SMU1, RPL11, ITFG1, GIGYF2, ORC5, FKBP4, SPECC1L, PARP1, ALYREF, CDC37, NDUFAF4, RRP12, CBX4, RPL17, ACAA1, INTS6, RAD50, SERBP1, LAD1, NPEPL1, BUB3, VPS51, RARS2, STAG1, RER1, RANBP1, TMEM67, SERPIND1, ATP2B4, SULF1, U2SURP, NASP, CPNE1, RMDN3, TMEM205, ITIH2, WASHC4, AFDN, AP1G1, PRDX5, ATP9A, SEPTIN11, RPL12, ATAD2, RPL27, FTSJ3, OSBPL9, SIDT1, RABGEF1, RPL34, PHB2, HNRNPH3, PNPLA6, PRRT3, SMCHD1, ATP6V0A2, GAPDH, IKBIP, FREM2, PTK7, HLA-A, DCAF5, SKIC2, SGPL1, PRKCI, CD2BP2, DDOST, CTPS2, SRP68, NRDC, CUL1, RAB11B, CROT, MSH6, RPL7L1, MED1, HSPA4, EIF3G, TRIM25, LRIG3, LIMCH1, SLC16A3, GDF15, BAG5, GPX3, RPL9, OGDH, PAK2, EPHA4, S100A2, COL12A1, MAGT1, ITGB3, SERPINB5, PYGL, IGSF1, HNRNPUL1, TCERG1, TCF25, VASN, RRAS, FKBP15, FLNA, ADAMTSL1, PDIA3, RPL35, LYPD3, PARD6B, ACAT1, DKC1, CALCR, SNRPA1, SRPK1, VRK1, HNRNPA2B1, ARL6IP5, DHCR24, SARNP, PFKM, H3-7, PDCD4, EPRS1, RPS25, TOMM22, STK11IP, ENTPD8, KPNA7, RCC1, GNG12, RPA2, SF3A2, LUC7L3, P3H1, PRDX3, NRBP1, PHF14, PSMA6, PML, PGAP6, MAP4K4, IGFBP3, API5, NAA15, NUBP2, ELMOD2, LPCAT1, PSMD11, SPTLC3, HSPA8, PABPC4, STOML2, GTPBP4, REPS1, DNAJC11, ANXA1, TGFBR2, NID1, CHAMP1, EIF4A3, CNNM3, ZFR, CELSR3, COPB1, CADM4, MATR3, CAD, MIOS, PCMTD1, TLR2, DDX5, WDR43, MAOA, USP15, ARHGEF1, MARCKS, MAPK1, TRMT1L, LLGL1, BMS1, CKAP4, HLCS, SNRPD3, ITGB8, XPO7, ATXN2L, TFIP11, H1-5, LRRC41, NUP93, L1CAM, SLIRP, NDUFS1, EIF4B, RCC2, SLITRK6, PA2G4, PRKCSH, HNRNPK, ARPC5, DBN1, PTPRK, TMEM263, SDK1, UBA1, MST1R, BCL2L13, SLC30A1, SIGIRR, VRK2, TMX3, PLCB3, VCL, RPA3, INTS3, VAMP7, DDR1, NOL10, TOP2B, PEX11B, WDR1, RPS18, LAMTOR1, ECE1, PURB, CDH3, AVL9, STXBP3, EGFR, POSTN, TMEM192, RPF2, MAGED2, HNRNPL, MET, CDON, ADD3, SENP3, DCPH1, ITPRID2, PODXL2, NNT, TENM4, MTFR1L, TPM1, ANAPC1, MRPS17, CSTF3, PXDN, RBMX, ZMPSTE24, FAM162A, APOB, RIOX1, SLC5A6, RTN4RL1, CAVIN2, COX6C, STK38, CHP1, SAE1, S100A11, CCDC80, SLC6A14, THEM6, INPP4B, HACL2, CPZ, EIF2B3, MDH2, FAM234A, EXOC7, PSMB4, MT-CO2, ECH1, VLDLR, MTREX, UTP20, TWF2, TRIM33, DCTN2, RPL27A, THOC2, GEMIN5, NPR1, SRRM1, CHCHD3, BOLA2, LIMA1, NUMB, RET, LAMC2, EPB41L2, EIF2S2, MAP4, HGS, APEH, SNRPE, LAMA3, GMPS, TUBA1C, MNAT1, PPP2R2A, YEATS4, PSMB5, TACC1, PSMD1, ARL1, EXOSC7, AAAS, ATAD3B, PPM1G, MGST1, PEX6, SPTBN1, SHMT2, TMX1, PPIH, RPL22, SLC1A2, RANBP2, IDH2, HDGF, SRPX, TMEM123, LRP4, SLC35A2, PRKAR1A, ABLIM3, PTK2, FNDC3B, RPL36AL, HNRNPC, PALS1, NOTCH2, RAB8A, COPG2, RPS21, RAB1B, CTTN, PVR, IWS1, TRAP1, NDUFS2, CTNNB1, MUC16, ARG1, SLC12A2, TEX2, SEC24A, KNTC1, PREB, ADGRA3, RAB2A, UBL4A, PSMC4, LTBP1, SND1, WDR77, GAS6, EDC4, LRP8, PRKRA, CPT1A, GCN1, PPFIBP1, CSNK1A1, RYK, HEATR6, COX5B, PON2, HSPD1, CAVIN1, ASMTL, RRP36, TRIP13, TBC1D10A, GLUD1, SLIT3, PDCD6, RECK, SEC11A, CISD2, HNRNPR, RAB21, ABCE1, PAXX, ATP1B1, NARS1, ZNF207, YWHAE, PDLIM4, LRRC40, NUP62, MME, DBR1, RAF1, MRC2, ETF1, MMUT, NTMT1, CPNE3, EZR, ANTXR1, FKBP5, EPHA7, QARS1, PNN, CAV1, EIF2AK4, SLC39A10, ADGRG6, PSMC6, MCCC1, LNPK, S100A8, ACAD9, EPS15L1, PCNA, TRMT2A, LMNA, RPL23, PCDHGC3, SF3B1, PCID2, DNAJC13, ACADSB, RAB5C, SLC25A24, H4C1, CTCF, SPINT2, RAB1A, GLUL, EIF2S1, CALU, PKP2, PTDSS1, PYM1, NOP56, FHL2, SLC44A2, TM9SF3, KIF22, RPL5, NECTIN4, GPD2, ACOX3, ABCC3, PAFAH1B3, BZW2, NOTCH3, UTP6, PDCD11, EDF1, SUN2, ITGA2, EIF5B, DPY30, SFXN2, RPS2, WDR3, SSB, PTPN12, ATP6V0A1, CNOT1, RPL13, TMEM132A, DSP, LASP1, DNAJC8, DHX30, GLRX3, ADAMTSL4, PSMD6, TAOK3, MDH1, RPS20, ABCC1, STT3A, RPL15, HIP1, WFS1, LMAN2, LRRC8E, INTS1, GARS1, GTF3C1, FAP, DDX50, SYPL1, ARHGAP1, TCOF1, AGR2, POLD1, SF3B2, GPX1, EIF4E2, TIMM50, RAB13, FZD6, EXD2, TUBB3, PSMD2, PPIG, SAR1A, ERBB3, CSNK2A2, HID1, EEF1E1, RABL3, DHCR7, RABGAP1, THOC6, PPIB, FAM120B, RPSA, TBK1, SKP1, ARF5, PTPN14, PITPNM1, PPP1R12A, SFPQ, TMEM97, PTPRG, GET3, EXOC2, ABCF3, APOOL, DGKA, SDK2, SMC4, SLC25A13, NCLN, CLPX, RTF1, DDX42, CSK, SLC29A1, RAB33B, MRE11, AGAP3, PELO, COL18A1, MYL6B, POP1, YTHDC1, RACGAP1, NUP85, PLAU, SGCE, TNS4, LGALS8, HMOX2, NEXN, AAK1, DCAF7, MYPN, ACTN1, CA12, SLC26A2, SRSF11, DAGLB, MTA1, DNAJC5, SRP9, EEF1G, LMO7, SCARB1, PPP4R3A, EHBP1L1, TALDO1, AGFG1, ABCF2, PLOD1, SUCLG1, CD9, EXOSC10, LRRC59, SPTLC1, CDC73, CHD4, HK1, COPS2, DSG1, GNA13, GTF3C4, LIN7C, MARK2, SNX2, S100A13, DLG1, HSD17B4, PEF1, AGK, ANPEP, SAMM50, SAFB, NECTIN3, EMC3, NHERF1, PLD2, SACM1L, SLC27A4, CCDC6, CDC50A, TFPI, EXOSC6, CELF1, BAZ1A, EIF3E, APMAP, SSR3, SRSF9, CFL1, CHERP, POR, ESYT2, LSR, CDH18, ADAMTS19, CDK1, HLA-B, XRCC6, LIPH, CLK3, NECTIN2, LAMB3, STIM1, GOLM2, CBX1, EFNB1, PPP2R1A, OGT, BCAS2, SACK1H, RPS9, YWHAQ, CUL4B, ANLN, ELOB, TSPAN15, TMEM26, COMT, ITGB6, MTHFD1, ALDOA, FMR1, AACS, PACS1, SEZ6L2, AUP1, RABL6, RABIF, RPS13, MGST3, TES, TSPO, PSMD7, SLC39A6, CHLSN, ERLIN1, ATP5F1C, MYH10, DNAJA1, DPM1, EVA1C, NPNT, DDX3X, TMEM9, CSTB, M6PR, SNRPD1, PFKP, GET4, DNASE1L1, MCM6, CD58, OGFR, KANK2, INPP5A, RPS29, CANX, NDUFA9, CLDN3, HSPA2, PUF60, CCT6A, TMPO, PPL, RAE1, PIEZO1, PCYT1A, IRS1, PIP4K2C, DPYSL2, IGFBP5, CS, PAPSS2, PSMD12, VDAC3, UXT, PGD, PCDHGB5, RAB14, AREG, LRP6, H1-1, S100A16, SPOUT1, TJP2, NEO1, RAP1A, LARS1, TLN1, NPM3, MYO1C, TNFRSF10A, NOP2, NEGR1, PPP1CB, WDR18, FARP1, RHBDF1, CTPS1, SLIT2, GPRC5A, SDCBP, ADGRE5, AK2, AP2A2, MTCH2, RPS12, PROM2, RAN, PDCD6IP, ELAVL1, HUWE1, ACACB, ACVR1, P4HB, ANXA6, BDH1, CTNNA2, WNT5B, NAGK, TCAF2, NPLOC4, UBA2, UACA, SURF1, CAST, PUS7, PCBP1, ESYT1, IGF2BP2, TLK2, GATA3, ACTR3, PAWR, RPS16, EHD1, GDI2, AIFM1, PYCR3, ZNF687, FAM120C, PPIC, RPL4, SNTB2, DDX27, NRG1, LUC7L2, VPS11, NPY1R, AURKB, DDX47, HEATR1, GOLGA5, DOCK7, SURF6, IK, CCDC86, RPL23A, CBX3, MYO1D, RPS8, SUSD5, BZW1, DNPEP, HEG1, RBBP7, SEPTIN7, CEPT1, SLC25A12, ATP6V0A4, ARCN1, RPS27, SRPRB, RPL10A, SEMA3F, FEN1, PARP4, LGALS3, PSPC1, IQGAP1, CDK9, PLEKHA2, STMN1, CAPZB, LRPPRC, TPP2, NOB1, BRIP1, SHC1, PCDHB8, GNAI3, NAALADL2, SH3GLB2, PCDHB16, ITGB4, NSF, SYTL2, DDX23, SFXN1, NANS, PRC1, RPL18, COL5A1, MCAM, CD59, HDHD5, CDH2, CNP, SNRNP200, CAP1, TAGLN2, UQCR10, PSMD3, PPIE, COPS5, RPS28, EPHB2, ACTN4, LPAR2, CALML5, SEMA3B, SF3A3, CELSR2, PACC1, NAMPT, TIMP3, IDE, SMC3, GRB2, S100A6, LYAR, GRHL2, L2HGDH, TGFBR1, PCDHB2, DARS1, AP2A1, FZD2, ILF3, LRPAP1, ADAM17, DDX24, DIP2B, AKT2, HSD17B12, MBOAT7, VARS1, TNC, AP1S1, SNRNP70, SRSF1, PTPRE, TRAPPC3, MYO5A, NONO, HM13, SIN3A, SERPINE2, NRAS, SPTBN2, SEC23B, DNAJB11, TPBG, DTYMK, DARS2, IARS1, ITGA10, DNAJA3, IPO9, MACF1, SYNE3, STX16, CHMP1A, TGFB2, CNNM2, LSG1, DCTN5, CRIP2, GPC4, SULT2B1, CAPNS1, SUSD2, NT5C2, RTN4, RAP2B, HSPA5, PSMD8, SYNCRIP, NOP16, MAP7D1, RPS24, DNTTIP2, IQGAP3, TARS1, PKP3, LRRC8C, PSIP1, SYT1, EEF1B2, KRI1, PCDHA11, COBLL1, DYNC1H1, ANP32B, NDUFA8, IARS2, MARCHF5, PRRC2C, IL1RAP, MYO3B, CNBP, SRRT, TRIM28, ACACA, TMEM178B, AMIGO2, RPS3A, SUN1, PTBP3, DIMT1, MTHFD1L, TUFM, HNRNPA0, USP14, BRIX1, OPA1, ATP5ME, SRSF4, CALR, WRNIP1, CKMT1A, IRF2BPL, TRPS1, NPTN, F11R, PHGDH, MARS1, UBAP2L, SYNGR2, CDK5, PIGK, INTS13, SLC4A2, TUBA4B, TOP1, GNPAT, PHF3, LAMC1, MCU, MMP14, DRG2, RPS10, GBF1, LANCL1, CADM3, MELTF, PRADC1, UNC5B, RPP38, EPS8L2, RPL19, MYBBP1A, ATP11C, UGP2, DDX1, GAK, SEMA4D, RBM25, GPI, NUMA1, F3, CNOT12, HSPE1, RRAS2, MCM4, EMD, SPTLC2, MYH14, PDZD8, MMP15, EFNB2, EDC3, HSPA9, VIPAS39, PRKCD, CLINT1, DCBLD1, PCCB, ARL8B, SUB1, GNAI2, SEMA4B, LAMTOR5, SLC44A1, MIA2, RPS6, CAPRIN1, RHEB, TUBB6, UQCRQ, COL8A1, ZDHHC20, EPHX1, AHCTF1, PPME1, SLC7A5, PCDHB3, ADGRF4, IRAK1, STOM, HPRT1, PCDHGB1, BAIAP2, TMEM63B, TP53BP1, SEMA4A, ALDH3A2, TFRC, IL6ST, LRRC47, P4HA2, PHF5A, CNN2, TMEM43, GMDS, ADAM22, CCT4, UQCRC2, FBP1, HMGB1, SF3A1, HDLBP, NPDC1, PTPRA, IGF2R, PLOD3, DERA, RFC5, APLP2, SRPRA, TKFC, MYOF, THSD4, UFL1, SVIL, DSTN, TRIP4, RPS23, STT3B, KTN1, RARS1, TRMT10C, P2RY2, SPCS3, GPS1, LARP7, EIF2D, RPLP2, MDK, DHX15, RTN1, STRAP, EEF2, GOLGB1, NOP14, RPL6, C1orf35, KDM3B, PPP1R7, ATAD3A, FAU, GSK3B, ELP3, NDUFV1, EHD2, HSP90AA1, TMEM109, CAMK2D, EEFSEC, RING1, UBR2, ENTPD2, RPL37, GGT5, ACTBL2, ZC3HAV1, SLC7A11, EPHA1, CUL3, NGLY1, HTATSF1, ERBB2, NUCB1, TMTC3, PSMD14, CIAPIN1, DCTPP1, RHBDF2, BRPF1, NME2, SEC63, FBLIM1, PLEK, U2AF1, RAB25, LACTB, AP3S1, SLC31A1, ITPRIP, NR2F2, VDAC2, ILK, PSMC5, AP1B1, FAM171A1, JAK1, DDX6, CUL4A, GLG1, TM7SF2, HAX1, CRYBG1, DCXR, TSSC4, PPA1, SERINC5, AGRN, NOLC1, NACC1, SDC4, HYOU1, ETFA, PMEPA1, PFDN5, NME3, MGRN1, ITGA5, PRPF4, PSAP, EFTUD2, SEMA3C, ACOT7, UQCRFS1, TACO1, ARPC4, GPHN, RPS15, CD99L2, DRG1, ADNP, APOM, ESRP1, DDB1, DDB2, DYNLL1, BAG6, UBR4, MDGA2, SLC4A7, STX4, PRDX6, SART3, MMS19, ENG, SPTAN1, TOP2A, ZNF217, INSR, RDX, COX5A, PCDHB14, YWHAH, HAT1, XPO5, HCFC1, GSPT1, BST2, RBM3, HADH, GNG10, SHH, ARMCX3, ATL3, AKT1, FGD4, NUP214, DST, PLOD2, ABCD1, UQCRC1, VCP, NUCLEOLIN, PLXNA3, RAP2C, RIN1, USP9X, FRYL, PSMC2, HIP1R, CYC1, SPPL2B, SCCPDH, LRP1, SLC20A1, ATP6V1E1, NT5E, RAB12, KIAA1671, MYH9, ADAR, UNC45A, DIS3, GNL3, IGSF8, EHHADH, NSUN5, CD47, NT5DC2, SLC43A3, DDX31, USP10, NAPA, CTNNBL1, YLPM1, OCIAD2, RAB10, TOMM70, PLPP6, PPP1CA, RPL35A, HLTF, ARL2, AIMP2, TTC1, SNW1, PSME3, RSL1D1, CD276, ARF4, DCBLD2, SLC38A2, LONP1, RPL8, PHLDB2, CCDC51, SLC26A6, NCAPG, ERCC6, LXN, ACSL3, ABCD3, DSG2, CPSF7, NOL6, HSPBP1, HDAC2, LSS, MYL6, KEAP1, ERGIC1, RFT1, ERLIN2, EEF1D, HNRNPA1, RAC1, ATP5PO, LRRC8D, SMC2, HNRNPH2, SLC4A1AP, HDAC1, SLC16A7, CDIPT, SUCLA2, SLTM, KIAA1549, BIRC6, AP3B1, RPL37A, ADRM1, MSLN, ATP6V0D1, PCMTD2, SRRM2, ARL3, COPG1, CDCP1, SEC62, NOL9, PUS1, CD151, CYP1B1, CERS2, CTNNA1, S100A12, RPP25L, HNRNPD, COIL, AHNAK, FLNB, HINT1, SLC16A2, SEC16A, EIF5, SCRIB, AHCY, SCAF11, CCT5, CSNK1D, RRP7A, TSPAN14, UBTF, PLP2, PHAX, FUS, RUVBL1, RACK1, GPC6, OCLN, DECR2, MPRIP, PRMT6, KARS1, GNAS, CA9, SMARCD2, ADAM15, GOLGA2, U2AF2, GALK1, OSBPL10, GSTK1, VPS45, SURF4, LPP, NUCB2, TSG101, EEA1, WASHC5, FARSB, STRBP, CAB39, FUBP1, BSG, PKM, PRKAR2A, MRPL16, ITGA3, HMCN1, LARP1, CAVIN3, ELOC, PSMB3, ITPR3, DECR1, ACADVL, IDH1, GNB2, CSRP1, ACOT9, MYO19, TPI1, SRP54, ARPC3, ABCC4, HTRA1, PABPN1, G3BP1, VAPA, HNRNPUL2, KIF5B, TACSTD2, EIF3I, FANCI, FHOD1, VAV2, ABCA12, RPRD1B, RPS7, OSBPL11, ADGRL1, LRBA, ZC3H18, PDLIM1, ANO6, NUDC, OLA1, LUZP1, VDAC1, ACLY, ALDH16A1, KLC1, TJP1, PLXNA1, FGFR4, STARD10, MCCC2, SYMPK, AK3, NMNAT1, PCDH9, BTN2A1, ATP6V1A, DDX55, MVP, PRNP, EIF3B, TAOK2, MOXD1, ERO1A, NRCAM, IMPDH2, ATP13A1, ATP2C1, SLC67A1, MAT2A, RRM1, DDX46, DLD, BLVRB, S100A14, NUP88, PDLIM7, TRIP12, PPIL4, CNTN3, PFKL, MYORG, XRN1, ARID2, PXN, KIF2A, EXOSC2, EMC1, EIF3H, RABEP2, KIF4A, RAB7A, RTRAF, PRKAA1, PCDH7, DYNC1I2, NSUN2, CARS1, NUP155, CHMP2A, PCYOX1, ANGPTL4, EIF3A, EPPK1, SEPTIN2, PTBP1, GATAD2A, CCAR1, HADHB, KIF23, LDLR, CSDE1, PPP1R18, ABCG2, FLRT2, NCKAP1, C3, RPL13A, CDH1, RAB3GAP1, CD99, MYO1B, CBX5, ITGA1, CDH13, DDX17, RAB11FIP5, ASPH, ACOX1, TUBGCP2, GART, EPHB4, DCD, TEX10, SLC2A1, GSPT2, SAFB2, LSM12, SEPTIN9, JAG1, ARPC1B, USP7, NOTCH1, NHP2, EXOSC9, CACNA2D2, WDR11, RAI1, FLOT1, PRLR, MTA2, LTBR, ASCC3, RRP1B, CDK7, MYO6, SNRNP40, ADAM9, HNRNPU, UBE2L3, MTMR1, AKAP1, FXYD3, THRAP3, LSM3, PGRMC2, NIPSNAP1, MKI67, FAT4, ATP5PB, RPL30, SEC31A, ECPAS, PCBP2, NHLRC2, ERMP1, S100A9, UGDH, PURA, NTN4, BCAM, SLC52A2, AP2M1, MAPK3, MICA, RRS1, SUCLG2, ASS1, CPSF1, TRIP6, UAP1L1, PPAT, ATIC, ATP5F1A, SORT1, FGFR2, TCEA1, ZC3H14, SUGP2, FBL, TMED2, PRDX2, PRSS8, RBM14, TPM4, SLC16A1, PDLIM5, RNPEP, RSF1, ADSS2

Column: pr5c00597_si_002.xlsx-Table_S12-Unnamed_5
Genes (68): BSG, ICAM1, NPTN, FAM234A, SLC26A2, LTBR, AXL, CD59, CD46, ITGAV, PTGFRN, SLC44A2, SLC43A3, PACC1, PTK7, L1CAM, KIRREL1, LRRC8A, CD109, ITGB1, PRNP, ALCAM, ITGA1, ATP1B3, PLXNB2, SLC39A6, ITGA6, PROCR, EGFR, PTPRF, ADGRE5, ADAM15, ITGA5, TACSTD2, ITGA2, ITGA3, NT5E, STT3B, PTPRG, SLC39A10, F3, MSLN, DSG2, LRP1, ANO6, CD44, SLC2A1, MET, ITGB4, BST2, TPBG, SLC1A4, CLMP, FAS, ADAM10, RYK, PVR, SYPL1, CDCP1, LDLR, ATP1B1, CDH13, MPZL1, THBS1, FLRT3, LMAN2, FAM171A1, ANPEP
